Paper: PMC8903835
Source: Rummagene, which extracts columns of genes from supplementary tables. Genes are given as human symbols even where the study used another organism, and not in the table's order.

Column: elife-71094-supp2.xlsx-hypermethylation-Feature
Caption: methylation, with 319 CpGs displaying methylation differences larger than 10% (230 hypomethylated, 89 hypermethylated; **Supplementary file 2**)  Differentially methylated promoters hg19
Genes (30): USP29 C4orf51 SOX5 TMEM132D OR2Z1 EBF3 ZEB2 VGLL4 GPNMB GAREM2 SOX1 AKT3 MIPOL1 DOCK2 THBS2 C22orf42 SYT2 GARIN2 PCDHB2 TRPA1 C10orf53 IFT27 GRIN3A EVC2 CRYBA2 GPR176 MT1E LY6E ZNF597 PCDH17

Column: elife-71094-supp2.xlsx-hypomethylation-Feature
Caption: methylation, with 319 CpGs displaying methylation differences larger than 10% (230 hypomethylated, 89 hypermethylated; **Supplementary file 2**)  Differentially methylated promoters hg19
Genes (50): OR10H3 PRKD1 HLA-DRA EXD3 ADAMDEC1 DHX40 TSPAN11 REC114 SCN4A PRKN SALL3 NLRP13 PCDHB14 TTC34 TGFB1I1 PAX9 PXDN CLCNKA PTPRN2 MYT1L TLX3 TNN ALCAM CLEC5A ACSS3 POU3F2 CD300A ZNF716 AGMO VENTX TEKT1 OR5D18 TBX21 OR11A1 RIMBP2 WDR25 KRTAP19-2 PREX2 SHTN1 NRG1 PLCXD3 HOXD3 BLK ADAM7 FAM170B MYOM2 ASIC2 GRIN1 HLA-DQA2 CTNNA2

Column: elife-71094-supp1.xlsx-DE_genes_UP-Genes
Caption: differentially expressed between 25(OH)D3-treated compared to control placental fragments (358 increased and 135 decreased; **Supplementary file 1**)  RNA-seq data
Genes (291): ZNF669 TULP4 UBQLNL IL16 PDLIM2 PDP2 RHOV PLAG1 ZNF142 NF2 FMN1 KLF7 ZFP69B C5orf34 REST RBM15B CELSR2 NEO1 TBX20 FKBPL HIVEP1 ZXDB BEND3 KHDRBS3 OTULIN KCNK5 NKD1 CPEB4 MEX3B ZNF699 SPRY4 POMK SALL1 MTMR11 VCPIP1 PCDH19 OTUD7B COL12A1 GDF9 ZBTB44 TAOK1 MBP XYLT1 ISL1 SOX12 CLCN2 KANSL1L ARHGAP35 WNK3 AOC2 OCLN SOCS6 NRXN3 EXTL3 GPR153 EXOC8 SIPA1L1 MEX3C STOX2 ANKRD33B PYGM ESYT3 CFAP161 FBP1 ZNF503 ZNF808 PRDM4 FNIP2 LOC122539214 SOCS7 HIVEP2 ABCG1 PROX1 RFX3 CHST3 TENT4B ARHGAP5 CRKL CNR1 HS6ST1 HIPK2 SAMD4A PCDH11X CAMK4 DHDH RNF43 PRDM11 NBEAL1 AAK1 DPF2 NSD1 ZCCHC14 ZNF844 ICAM4 HOXB9 UBXN7 ZSWIM3 CASTOR2 NECTIN1 ZNF823 BPTF FAM186B ADGRA3 ICAM5 ZC3H12C C2orf72 SOX4 DNMBP ZC3HAV1L KIRREL1 NHSL3 PHLPP2 EXPH5 SLC5A3 IRF2BP1 RAB11FIP5 MGAT5 SH3PXD2B TEF NLGN1 HSPA4L KIF1B SLC2A12 ACVR2B IQCC CCSAP EEIG1 DCAF4L1 RAB30 ENDOU BCL7A CREB5 AP1S3 MEX3D MSL2 KCNA3 SETBP1 LOC400499 MTCL2 DCLRE1B OTUD3 NKRF ASH1L ATXN1L LONRF2 RNF24 SLC25A51 ZBTB43 SERTAD2 PGM2L1 KLHL11 CYB5D1 CBX6 ZBTB10 FOXK1 IRF2BPL GNB1L KMT2D CBL KIAA0513 PRKCG GALNT3 RYBP PCLO ULBP1 STK35 PBX3 PDE4D ADAM32 MMP9 ZNF704 CYP24A1 SIX4 KIAA1958 TRIM63 MYCBP2 ZNF609 BLOC1S3 ZNF850 MLLT11 CDK12 FOXO3 SAMTOR GALNT10 PHLPP1 DENND2A LTA PDXP MARK2 ZXDA ZFP92 SFT2D2 TMPPE QSER1 LSMEM2 ZNF713 SSH1 BACH2 LCOR KCNH5 ADGRG3 SMCR8 ARRDC4 PGBD5 MARK1 TRIM36 WNK1 MAP3K21 CHRNA5 RORA PON3 SPMIP1 HMBOX1 ZNF749 PRTG KBTBD8 LBH RHOF SNX31 MIER3 LRRC58 JMY ZNF106 ADRA2B CMTM4 EFL1 ZNF81 TXNRD1 ADM5 CTH TRPS1 MICAL3 EPHB3 RAB11FIP1 SYDE2 YOD1 DUSP6 GNA12 NEB CHST6 NFAT5 CELSR3 KLHL24 AGO3 ZBTB41 PPARA ZC3H4 RBAK TET3 SACK1B MGAT3 REL RHPN2 SP4 CREBBP GLI3 KLHL28 CBX8 ZBTB16 ZNF721 EP300 SLC9A7 RSBN1 OPHN1 AHDC1 SCN4A MOB1B CLSTN2 GTF3C4 XPO1 FBXW10B GPR75 GAN SCD CCDC17 ZKSCAN2 PAK3 KLHL15 GARIN1A MED12L STON2 TANC2 GAB1 ZBTB34 ACVR1C TFCP2L1 HECTD4 KMT2C ZNF652 ANKRD52 CCSER1

Column: elife-71094-supp1.xlsx-DE_genes_UP-Symbol
Caption: differentially expressed between 25(OH)D3-treated compared to control placental fragments (358 increased and 135 decreased; **Supplementary file 1**)  RNA-seq data
Genes (268): ARHGAP5 NBEAL1 LOC400499 LBH VCPIP1 EXOC8 CELSR2 SIX4 CMTM4 CFAP161 CAMK4 ADRA2B SOCS6 NEB UBQLNL WNK3 ZNF669 UBXN7 PAK3 ZKSCAN2 ZBTB43 ZC3H4 CNR1 XPO1 SOCS7 SIPA1L1 MARK2 ANKRD33B C5orf34 TBX20 ZNF844 RBAK OTULIN FAM186B GLI3 PPARA TRIM36 ZCCHC14 KLHL28 ZBTB10 HIPK2 REST SACK1B GNA12 COL12A1 ABCG1 PDLIM2 IRF2BP1 KBTBD8 DUSP6 HOXB9 ZNF142 EPHB3 FOXK1 CBL GPR75 CCSAP KCNK5 HS6ST1 RHOF CLSTN2 CREBBP TANC2 MYCBP2 ZNF106 ASH1L CTH MGAT5 IL16 LONRF2 BEND3 MBP ENDOU SOX12 ZNF503 MOB1B PCLO ADAM32 AHDC1 KLHL11 SAMTOR FOXO3 CREB5 ZBTB16 PHLPP2 ADGRG3 CRKL ZNF81 ZBTB41 NRXN3 CHST3 ZC3H12C NECTIN1 TRPS1 MICAL3 KIAA0513 BACH2 XYLT1 AOC2 CBX8 CASTOR2 OPHN1 LCOR MIER3 ACVR1C PBX3 ZNF850 TENT4B ZC3HAV1L RFX3 TMPPE SP4 MSL2 MLLT11 SALL1 NEO1 KCNH5 KLHL24 SH3PXD2B PON3 ESYT3 DCLRE1B ISL1 PDXP MMP9 MTMR11 KLF7 SAMD4A TULP4 FNIP2 MEX3C SOX4 SLC5A3 KCNA3 IQCC SFT2D2 YOD1 SSH1 AGO3 GALNT3 ZNF713 LRRC58 IRF2BPL STON2 C2orf72 BCL7A NSD1 HSPA4L PGBD5 CHRNA5 AAK1 EEIG1 DCAF4L1 DPF2 CBX6 ANKRD52 SNX31 RNF43 CYB5D1 LTA ZNF749 LSMEM2 KHDRBS3 AP1S3 ZNF699 PDE4D GNB1L RBM15B KLHL15 SLC2A12 PDP2 GAB1 ZFP92 KIAA1958 TFCP2L1 MGAT3 MAP3K21 QSER1 ZNF808 RORA SCD RNF24 PLAG1 PROX1 JMY SPRY4 ZBTB44 NFAT5 OTUD3 ZNF823 RHPN2 NF2 NKRF BPTF CDK12 MEX3B SYDE2 DHDH SCN4A FBP1 RSBN1 CCSER1 KMT2C FMN1 ZNF704 ZFP69B SETBP1 FBXW10B SLC9A7 REL PHLPP1 DENND2A GALNT10 PCDH11X BLOC1S3 ICAM4 PYGM STOX2 GPR153 SMCR8 STK35 PGM2L1 HIVEP2 TXNRD1 OTUD7B TRIM63 ZXDA RYBP ZNF652 ARRDC4 GDF9 KIF1B NHSL3 PRTG EXTL3 CHST6 EXPH5 SLC25A51 ULBP1 RAB11FIP1 GARIN1A OCLN ADM5 PCDH19 TEF FKBPL EFL1 ATXN1L CPEB4 GTF3C4 ACVR2B RAB30 ZSWIM3 POMK HMBOX1 WNK1 KMT2D MED12L MTCL2 MEX3D ICAM5 KANSL1L ZNF609 KIRREL1 NKD1 CLCN2 SERTAD2 ZXDB

Column: elife-71094-supp1.xlsx-DE_genes_DOWN-Genes
Caption: differentially expressed between 25(OH)D3-treated compared to control placental fragments (358 increased and 135 decreased; **Supplementary file 1**)  RNA-seq data
Genes (110): CITED4 C5AR2 MMP10 CXCL11 PRSS23 XAF1 LY86 FCMR GBP2 GJB2 GGTA1 OLFM4 S100A16 ALPK2 FOLR2 DNER SH2D2A SIRPB2 HSD3B1 CYTL1 MMP19 REC8 SPRR3 LY6K MMP3 IL36RN TSPAN2 GPR4 IL24 PDGFB ACOD1 TNNT2 SCAMP5 IL1R2 HAS1 C1QA ODAPH F2RL2 PI3 IGFBP4 F2RL3 CYP1A1 TNFAIP6 VMP1 SDSL TCIM PMCH CH25H STEAP4 MYOZ2 C3AR1 TFPI2 MS4A4A PSG3 PSG2 LILRA5 MPZL2 CCL4L2 WNT9A NDRG4 S100A8 MX2 CSF2 EMP3 FCGR3B DKK1 BAALC TNFRSF11B SERPINB7 ESM1 IL32 UCP2 ALOX5AP PLEKHG2 IL2RG MPEG1 IGSF6 HBG1 FOSL1 MAP3K7CL CCL4 TCEAL3 ABI3 C4BPB STC1 IL33R FCGR3A LCN2 SH2D5 SERPINB2 SDCBP2 MED24 NNAT S100A12 RNASE7 FST MCHR1 ITGB3 CD177 PPBP PTX3 CXCL10 ACTC1 PSG4 CCL2 IL3RA CD163L1 TSLP LTF RIPOR2

Column: elife-71094-supp1.xlsx-DE_genes_DOWN-Symbol
Caption: differentially expressed between 25(OH)D3-treated compared to control placental fragments (358 increased and 135 decreased; **Supplementary file 1**)  RNA-seq data
Genes (99): MCHR1 PDGFB GBP2 FCMR S100A8 OLFM4 NDRG4 MMP10 CYP1A1 C3AR1 MX2 HAS1 PSG2 FST RIPOR2 SPRR3 TSPAN2 IL36RN MS4A4A ABI3 CD177 IL1R2 CYTL1 DKK1 ACTC1 IL2RG ACOD1 CSF2 NNAT FOLR2 STC1 DNER SCAMP5 EMP3 PPBP TNFRSF11B ITGB3 REC8 LY86 IL24 MMP3 PRSS23 SH2D5 IGSF6 ODAPH MYOZ2 WNT9A CH25H FCGR3A SH2D2A TNNT2 CITED4 S100A16 PI3 UCP2 F2RL3 XAF1 GGTA1 CCL2 PTX3 MPEG1 GJB2 TSLP CCL4 FCGR3B BAALC S100A12 SIRPB2 IL33R CD163L1 RNASE7 TNFAIP6 MAP3K7CL ESM1 HBG1 IL32 LCN2 TCEAL3 SERPINB7 TFPI2 C5AR2 PLEKHG2 C4BPB SERPINB2 IL3RA LILRA5 LTF SDSL CXCL10 ALOX5AP SDCBP2 GPR4 STEAP4 MMP19 ALPK2 IGFBP4 C1QA MPZL2 CXCL11
